Paper: PMC7343592
Source: Rummagene, which extracts columns of genes from supplementary tables. Genes are given as human symbols even where the study used another organism, and not in the table's order.

Column: NIHMS1589535-supplement-1589535_SourceData_ExtData_Fig3.xlsx-Sheet2-Gene; NIHMS1589535-supplement-1589535_Supp_Tab1-26.xlsx-T15-Unnamed_1
Caption: Source Data Extended Data Fig. 3 Raw effect estimates and P-values for inverted Manhattan plot depicting genetically predicted gene expression using S-PrediXcan
Genes (781): FDX2, AGPAT1, VPS28, USP44, ERI1, SNUPN, TMEM219, DGKB, ANKDD1B, CYTH1, NUAK2, SELENON, C2, BTNL2, FGFR3, CCND2, TRIM63, AFF3, ARL6IP4, GSAP, ARMS2, PHF13, DCAF7, ETV5, AXIN1, ASB8, ZNF10, THAP3, UTP23, SCN3A, TTLL6, C21orf58, SAA1, DNAJC11, SYCE2, ALKBH5, ITGB6, CARD9, HOOK2, MRPL11, ACSL5, PSORS1C2, ZNF34, FAIM, RPP21, SV2A, BCL3, HECTD2, FIBP, ZNF799, FAM89B, RPS6KC1, PLEKHA1, KDM5A, PPM1G, NFKBIL1, BMP8A, CYB5D2, HLA-DRB5, CTSW, MAPKBP1, TM4SF1, CWH43, NUDT5, GCNT4, DHX16, CD101, PPP4C, NF1, PLAT, ARL14EP, OXCT2, LDHB, YPEL3, RP1L1, LLGL1, KPNA2, ATF6B, CAMKK1, NDFIP2, DHTKD1, YWHAB, ZFP36L2, EPPK1, DNAH10, STARD10, IKBKE, LTBP3, COMMD5, ZNF7, PDCD4, MAU2, MTMR9, TMEM266, ATP13A1, ARFRP1, UBE2Q2, DMGDH, KLF1, ICAM2, UTP4, HHEX, TRIM66, CENPW, SLC12A8, NDUFS3, RGS19, MTRFR, MSTO1, GPN1, ANKH, TAP2, PGRMC2, LYLDT1, FBXO17, TNKS, HSPB9, KMT5A, TM6SF2, MYOF, VPS52, EVC, MAP3K3, HMG20A, SOX7, ZBTB38, XKR6, SENP2, PGAP3, OIP5, TSPAN8, YBEY, SYMPK, IRS1, INSYN1, UBA7, PRIM1, ZNF513, ZNF251, SNX32, ZNF26, WBP4, HNF1A, LRP12, ZNF641, IER3, PPP1R1B, TBX6, CSNK2B, SLC71A2, CLCN2, RBM6, UBE2E2, PDIA2, GBA1, NUMA1, TIMP4, TCF7L2, ZNF236, MICB, CASP7, SLC26A5, WFS1, LKAAEAR1, ECE2, PIM3, FBXL20, ZBTB20, PSMC3IP, NHLRC2, ABHD16A, TSKU, JMJD7, CPEB3, ARAP1, FRAT1, GCDH, FAM110D, CLEC18A, KLHL42, MYO15A, FSD2, IFT38, MESP1, FNDC4, SEC61A2, BPTF, LPL, CCDC9B, PARP10, PLA2R1, ISCA2, MAFF, BLK, BLOC1S2, PRR15L, ENTR1, ANKFY1, PRC1, SMCO4, HAPLN4, GLI2, HPCAL4, IFT52, POLK, NKIRAS1, GCKR, JAZF1, TRIM54, FAM234A, KREMEN1, HAUS6, GRB14, FBXO22, PPP1R3B, BECN1, NRBP1, LIME1, TNXB, DDAH2, GIN1, DRG2, MST1R, NACC2, SLC30A8, NHERF2, ZNF664, WNT3, STMN3, WIF1, KCNJ11, CSKMT, H2AC18, MACF1, PPP1R16A, ARHGAP19, NOMO1, POLR2J3, RABGAP1, TMEM222, FBXL22, CERT1, IRX3, PSMB9, TRABD, UNC119B, BHMT2, MPV17L, COL7A1, DEUP1, SMARCAD1, IL6R, CENPE, FRAT2, LRP4, PLEKHH3, ZNF276, RFLNA, KCNK17, C4A, HLA-C, CDKAL1, G3BP2, ETFA, KCNJ12, MED11, SGCB, TM4SF4, ECM1, SIPA1, VPS8, PPP2R3A, DMPK, EIF3C, MED28, PIK3CB, AGAP5, ASPHD1, AP5B1, GPSM1, NUS1, COBLL1, PLEKHS1, FAM13A, LRRC73, PEAK1, ANK1, PMPCA, DRC4, LY6G5B, HEY2, RMC1, IL20RA, FADS1, KCNH6, SLCO4C1, C8orf33, DMWD, SLC38A11, FRYL, ATP2A1, ATP2A3, BHLHE41, SNX11, GPAT4, APIP, MPV17, NICN1, TH, DAND5, SLC35G5, FAM86B2, CYP21A2, GTF2H4, METAP2, ATP6V1G2, RFT1, P2RX7, FOCAD, TOM1L2, GAP43, HSD17B1, NOTCH2, EVI2A, LRWD1, SKOR1, RECQL4, SLC3A1, HLA-DQB1, VASP, OASL, TOP3A, PAM, AARSD1, HEBP1, SLC2A4RG, RANGAP1, GOLGA7, MANSC4, LINGO1, SLC9B1, TMEM258, RAB1A, ATP6V0A1, WDR83OS, FOLR1, NDUFAF6, TNKS2, AGER, CBFA2T2, NAGLU, SHOC2, MPIG6B, TMEM214, MYO5C, ABCB9, HLA-DQB2, PTGFRN, KCNK7, CFDP1, ARHGDIG, KCTD13, TFAP2B, C4B, SFMBT1, MARK3, RBM43, MPHOSPH9, AEBP1, CAMK1D, TNFAIP6, RPAP1, MED23, SLC30A2, ZNF140, GIGYF1, KLC2, MAN2C1, HOXB7, HMBS, GPT, ZNF490, SLC39A13, KIFC2, TP53INP1, NPC2, ERBB2, EMILIN1, ZFPL1, EIF3M, ZNF268, PNPO, DDX42, DOC2A, ATRAID, CAMKV, H2AZ2, FBP2, TCF19, INKA1, DLL4, BCAR1, KAT5, NUP160, RILPL2, BBIP1, PLEKHH2, NEIL1, PPARG, DKK4, CDC42EP2, FAM177A1, PUS1, NUP133, ZFTRAF1, AIF1, CAP1, NRAP, FUT7, NUCB2, LY6G6C, THOC7, PDE2A, ZNF84, BARX1, HLA-DRA, HLA-DQA1, PGAP6, PABPC4, PRRC2A, RGS17, HOXB4, MRFAP1L1, WWP2, RFC4, DNLZ, ZNF710, ZBTB6, MRPL10, TMEM176A, HAAO, HMGA2, P2RX4, ZDHHC24, MRPS35, MLEC, OGFOD2, FRA10AC1, TPM1, CALR, BRD3, GATAD2A, BOP1, GDPD3, HLA-B, TOMM22, NMI, HLA-DQA2, SLC5A6, RETREG3, LAMP3, PSMC5, TRIM39, TSEN2, OXER1, MKRN2OS, RTEL1, PHLDA2, LIMD2, ZNF891, JMY, INO80E, UBE2R2, LRRC14, TSBP1, EML2, OPRL1, NCR3LG1, KRTCAP3, SAE1, VPS11, RPL13, CDHR4, POC5, ZNF629, CDKN2C, TAPBP, KAT2A, ZNF738, POU5F1, BCL11A, CATSPERQ, ST6GAL1, SAXO1, H1-7, FANCC, SRCIN1, UCN, DCP2, CHN2, BHMT, AP3B1, FBXW7, MANBA, DRC3, POLB, TECTB, LIPH, PLA2G4B, TIGD3, RELB, TAF5L, TSHZ2, INTS8, EHMT2, ANKRD31, YJEFN3, RAMAC, NOTCH4, VTI1A, SLC25A45, TUFM, CFB, CDKN2B, GTF2H3, CYC1, EHHADH, CISD2, SBNO1, CTSK, FBXW5, RPL8, HSPA1L, ALKAL2, ASH1L, CLDN23, SNX25, MAN1A2, EYA1, EGFL8, NELFE, ASIP, YEATS2, HBQ1, MRAS, C12orf43, RAB29, MRC2, MADD, CDIPT, SH2B1, SLC22A3, CLIC1, STARD3, KLHL21, CWF19L1, NAALADL1, SPI1, PNMT, C1QTNF4, L3MBTL1, HCN3, SYVN1, LONRF1, HSD17B12, LMOD1, ARFGAP2, NFAT5, ACE, GCK, SIDT1, STK31, WHR1, SREBF1, NME9, CIMIP2C, RGS11, UBE2Z, L3MBTL2, POLR1G, TMCC2, TLCD3B, GLP1R, VDAC2, PNPLA3, CCNE2, UBE2D3, SLC25A11, OSER1, TUBG2, DSTYK, ANPEP, HABP2, LTA, RASGRP1, NR1D2, SH3BGRL3, RAPSN, F2, NEGR1, PTPMT1, SNX15, AKTIP, CEP68, RNASEH2C, CARS1, PLEKHA3, ITPKA, ZMIZ2, BCL2, THBS3, PCNX3, CNTNAP1, TEX2, GOPC, AOC1, FDPS, PRRT1, LCORL, CLDN11, SEC16A, TMEM106B, TSPAN3, TMBIM4, MAN2A2, IGF2BP2, SSR1, ADAMTS9, ZDHHC6, NAPEPLD, BAG6, HMGCR, HSPA1B, SNF8, RBL2, SNRPD2, TP53INP2, IL34, KLF14, MCCD1, SLC36A4, ZNHIT3, SOX30, CFAP418, GIGYF2, DXO, EIF2S2, MFHAS1, SH3YL1, GP1BA, HOXB1, ATP5F1D, SNX17, BDH2, SLC2A2, CCDC92, CAMK2B, VPS33B, CFAP69, SPATA18, CACNA1A, NPRL3, NR1H3, ABCC5, DENND1A, SMIM19, MAPK8IP1, E2F3, SCN2A, PPP2R5D, BABAM2, ZNF169, INPP5E, THADA, MINK1, DNASE2, ATG16L2, PIGU, SPPL3, SPATS1, ADCY5, FARSA, PSMC3, SNX4, BLOC1S3, ADSL, ZZEF1, HGH1, TBC1D30, MAP3K13, FAM167A, FTO, FNBP4, PITPNM2, HERC1, PCLAF, CALCOCO2, STRA6, NFE2L1, NPC1, RNF123, PDIK1L, LIN7C, NTAN1, GPANK1, GGNBP2, MSRA, TAP1, STEAP2, FCGR1A, SLC39A4, NDUFAF1, TMEM151A, SCD5, CELF1, PPP1R18, ANKLE2, PPIP5K2, TRIM13, PCBD1, APH1B, TOMM7, LTK, TYRO3, BTAF1, PSTPIP1, SPNS2, ENTREP3, HLA-DRB1, FAM131A, PELO, COG8, ZNF195, AP3S2, PIGV, ATP5MC1, SLC20A2, TACO1, SYT8, PBX4, ZNF605, CRTC1, CAD, UBE3C, SRGAP2, TPCN2, MYO19, SPTBN5, MAST1, IMP3, TNF, RPL22L1, USP36, GIPR, PRAG1, DCUN1D4, ZBTB26, CDK2AP1, RCCD1, ZBTB46, PIK3C2A, SCRN2, HSF1, PLD2, CCHCR1, PTHLH, UNC45A, ACTN1, FAM180B, PCNT, DCAF16, EIF3CL, MAPK3, MYBL2, OTUD7B, TTPAL, FAM185A, RGP1, RBBP5, BAK1, TNFRSF6B

Column: NIHMS1589535-supplement-1589535_Supp_Tab1-26.xlsx-T5-Unnamed_13
Caption: Genomic Resource7, Biobank Japan4, Malmö Diet and Cancer Study8, Medstar9, and PennCath9 (Methods and **Supplementary Tables 1**)
Genes (349): PCGF3, NFATC2, PRIM1, RANBP17, TCF3, ANKH, PNPLA3, ANKDD1B, EBF2, TM4SF4, EP400, ACSL1, NSD1, FTO, SLC39A11, NUP160, SORBS2, RBM6, PPARG, PGM1, MOB1B, ATXN7, MED23, GCKR, CACNA2D3, EYA2, CRYBA2, SHQ1, MYO5C, NKX6-3, USP3, PKLR, RMC1, GLIS3, ALDH1A2, TMEM106B, HAUS6, NUS1, MAML3, CMIP, CBX1, AOPEP, ZNF236, TRIM59, BEND7, CEP68, ZZEF1, MAML2, ZNRF3, KCNK17, KDM4B, PNKD, PHF13, GUCY1B1, ART3, MAP2K5, NEGR1, EML6, RGS17, HPSE2, BCL2, SGIP1, POU5F1, LMF1, AMFR, RNF6, CCDC9B, TTN, PLXND1, TM6SF2, CCND2, UBE3C, MTRFR, CUL1, SP9, TCF7L2, ANKRD28, UNC5C, TMEM87B, CALCR, PROX1, CTBP1, DNAJC2, NRXN3, JARID2, GCK, GPSM1, BMAL1, EIF2S2, AOAH, ATP2A1, FSD2, RFX3, HDAC9, RAB3C, UNC79, ARVCF, TCF4, FOCAD, PEPD, MDGA2, PTGFRN, SLC38A9, AUTS2, HNF1B, PDE3A, TENT5C, WSCD2, UBE2E2, TRPV5, ABO, WDR7, CWH43, CTTNBP2, FAF1, SUGCT, HHIP, ZHX3, STAU2, DNM3, CRHR2, NFAT5, LINGO2, TOM1, FXYD2, SIDT1, CAMK2G, NOL4, MYO19, CHD4, NFIB, PARP8, SETD5, GLP2R, GCDH, EPB41L4B, DEPDC5, MNAT1, USP44, HS6ST3, STK35, SUPT3H, SLC30A8, TH, PLEKHM2, PRDM5, CCM2, SEC23IP, MBNL1, ENO3, LARP1B, KDM3A, ARID5B, HAT1, CRTC1, CTRB2, MSRA, STAG1, CDKAL1, CRYBA1, LTK, WFS1, RASGRP1, MAGI2, INSR, BNIPL, FIBCD1, MAFF, HNF1A, GRID1, PLEKHM3, RBMS1, MFHAS1, BCL2L11, PIM3, OR5D18, SGCZ, JADE2, LTBP3, WNT8A, IL34, HNF4A, ACVR1C, FEN1, AFF3, HEATR5B, PPP4R3A, USP49, CNTNAP2, APIP, SHROOM3, GALNT3, BRAF, FAM13A, GTF2I, RFT1, SAT2, PLEKHA1, NTAN1, ZNF76, HOXC6, CDH7, LHFPL3, FAM227B, QSER1, ZC3H4, BPTF, H4C5, ASTN2, SBF2, DGKD, BRD3OS, ABCC8, MTOR, OR5B17, HMG20A, SEC16B, FAM234A, DDC, MED27, KSR2, BDNF, AP3S2, JMY, PTEN, KCNJ12, ABCC5, TSPAN8, TCF12, STRC, ETAA1, THADA, COL27A1, TPCN2, CPNE4, SLC22A3, ZMIZ1, IFT52, ADAMTSL3, CASR, TMEM219, PATJ, KCNQ1, PCBD1, HSD17B12, SLIT2, NOTCH2, RPTOR, TFAP2B, DTNB, MARK3, MGAT1, SCD5, TRPS1, REV3L, ZNF799, SRGAP2, KIF3C, MTNR1B, ERLIN1, CCDC92, FOXK1, KCNH7, LIN7A, JMJD1C, SLC1A2, TBCE, ST6GAL1, ARAP1, MDM4, COBLL1, TRAF3, YTHDF2, MACF1, PURG, APOE, ZBTB26, NF1, PTPN9, AZIN1, CNTN2, ERBB4, ZFPM1, BBIP1, KDF1, TRIM63, ZNF10, CDKN1B, IPO9, SLC9B1, PRC1, JAZF1, EMSY, LAMA1, ADCY5, RAI1, FAIM2, VPS53, TSHZ2, SLC2A2, LRRC74A, ROBO2, IGF1R, ACE, FBRSL1, ZBTB46, NOS1, TET1, NHSL1, LRFN2, HSF1, SMARCC1, ZNF800, AKAP6, PML, GINS2, SPHKAP, SLC39A8, SLC12A8, PRKD1, NLGN1, LEPR, FCGRT, SV2A, PDZRN4, RPL13, CCND1, ZBTB38, SLX4, NELL1, BIN3, AOC1, ARL15, SINHCAF, LAMC1, ABCB10, EVA1B, HMBS, TRIM66, GBA2, IGF2BP2, UBE2O, ERN1, ATP8B2, COPB1, CYTH1, SLCO4A1, RREB1, HTT

Column: NIHMS1589535-supplement-1589535_Supp_Tab1-26.xlsx-T13-Unnamed_9
Caption: Genomic Resource7, Biobank Japan4, Malmö Diet and Cancer Study8, Medstar9, and PennCath9 (Methods and **Supplementary Tables 1**)
Genes (57): RPS6KA1, JMY, C17orf58, RREB1, SLC39A11, APOE, ERLIN1, TET2, TM6SF2, WHAMM, WSCD2, MANSC4, GCKR, NEUROG3, NMI, QSER1, MST1R, UNC5C, THADA, STARD3, ANHX, PML, PKHD1, KCNJ11, PCNT, WBP1L, ANKH, SETD5, SLC30A8, SHQ1, TMEM106B, LPL, PLEKHA1, PPARG, GRP, PPIP5K2, ANKDD1B, PLCB3, SHISA4, SAG, MTMR11, ZHX3, EPB41L4B, GLP1R, PTGFRN, TET1, SBF2, LRRC8E, MACF1, HSD17B12, TRIM66, MLX, MTMR3, TSPAN8, GPSM1, ZNF641, HLA-C

Column: NIHMS1589535-supplement-1589535_Supp_Tab1-26.xlsx-T14-Unnamed_3
Caption: Genomic Resource7, Biobank Japan4, Malmö Diet and Cancer Study8, Medstar9, and PennCath9 (Methods and **Supplementary Tables 1**)
Genes (60): PTGFRN, PPT2, ZHX3, ZZEF1, NCAN, ANKH, HNF4A, TMEM106B, WSCD2, MLX, PPARG, PRRC2A, MACF1, ARAP1, ABCC8, POC5, RREB1, CALCOCO2, PAM, SLC30A8, PNPLA3, CARD9, THADA, GPSM1, APOE, GLP1R, C17orf58, PIM3, WFS1, SKIC2, TCF19, ADAM30, TH, ANKDD1B, GCKR, GIP, NUP160, TTLL6, TM6SF2, MINDY1, CCDC92, COBLL1, MANSC4, PPIP5K2, VPS33B, NUP133, MTMR3, HNF1A, CCHCR1, MRPS35, ZFP36L2, SPATA31H1, ASCC2, HLA-DQB1, GPN1, LPL, PLEKHH2, KCNJ11, CEP68, NUCB2

Column: NIHMS1589535-supplement-1589535_Supp_Tab1-26.xlsx-T17-Supplementary_table_17_Gene-Drug_screen
Caption: Genomic Resource7, Biobank Japan4, Malmö Diet and Cancer Study8, Medstar9, and PennCath9 (Methods and **Supplementary Tables 1**)
Genes (54): TPCN2, MAPK3, PIM3, GCK, DLL4, BLK, ACE, P2RX7, PPARG, PLD2, GBA1, NOTCH4, NDUFAF1, CENPE, HEBP1, SCN3A, TNF, TAP2, BCL2, FADS1, METAP2, APH1B, BRD3, NOTCH2, PDE2A, PIK3CB, ABCC5, PLAT, HCN3, PIK3C2A, CAMK2B, IKBKE, PSMC5, F2, VDAC2, IL6R, ITGB6, CACNA1A, TRIM13, KCNJ11, TH, KCNH6, GIPR, POLB, SV2A, OPRL1, FCGR1A, KCNJ12, NR1H3, MAP3K13, CASP7, LPL, HMGCR, ANPEP

Column: nihms-1589535.nxml--Nearest_gene
Caption: with T2D-related vascular outcomes among European-descent MVP participants (P < 5 × 10−8; Methods, **Table 4**)  Genome-wide interaction analysis of vascular and non-vascular complications (overall results)CDKN2B;CDKN2ASORT1PDE3ATMEM51TRIQKPTDSS1GJA8SVILP2SLC18A2TCF7L2UMODTENM3NRP2
Genes (11): NRP2, SORT1, TRIQK, UMOD, TMEM51, GJA8, TCF7L2, SLC18A2, PDE3A, PTDSS1, TENM3
